Source: Rummagene, which extracts columns of genes from supplementary tables. Genes are given as human symbols even where the study used another organism, and not in the table's order.

Genes (42): ARNT, ATXN1, BCL3, BHLHE22, CCND1, CREBBP, CTBP2, CTNNB1, DDIT3, EGR2, EHMT2, EOMES, FOXP3, HHEX, HOXA7, KAT2B, KLF2, MAFF, MAFK, MAML1, MED13, MITF, MTF2, NFATC3, NFIL3, NOTCH3, NOTCH4, NR2C1, PAX6, PAX7, RYBP, SMAD7, SMARCA2, SP1, SP4, SREBF2, STAT3, TBX21, TP53, XBP1, YAP1, ZNF350
Column: ijms-18-01560.nxml--Transcription_Factor
Caption: target genes of miRNA members of the BLUE, GREEN, TURQUOISE and RED modules, respectively (**Table 6**)  Enriched transcription factors for target genes of miRNAs in important modules for traitsTP53SMAD2VAV2TAL1SMAD3MYBLMO2HOXC6SMAD1JUNBARNTZNF384NACC1PMLSMAD7YY1E2F7CCND1NFYBMED1EHFSTAT3BMI1YAP1STAT5ALHX2SMAD4FOXO4E2F8CDKN2BHHEXRNF2BACH1SP3TOB1SIN3AHDAC1HLXKLF4

Genes (39): ARNT, BACH1, BMI1, CCND1, CDKN2B, E2F7, E2F8, EHF, FOXO4, HDAC1, HHEX, HLX, HOXC6, JUNB, KLF4, LHX2, LMO2, MED1, MYB, NACC1, NFYB, PML, RNF2, SIN3A, SMAD1, SMAD2, SMAD3, SMAD4, SMAD7, SP3, STAT3, STAT5A, TAL1, TOB1, TP53, VAV2, YAP1, YY1, ZNF384
Column: ijms-18-01560.nxml--Transcription_Factor_1

Paper: PMC5536048
